Gene lists read by software from the paper's tables and supplementary files (Rummagene). Names were converted to human gene symbols, whatever the organism studied; row order is not kept.

Genes (42): OR10J1, YRDC, KANK3, DPH1, TTC34, SLC24A1, APPL2, TPP2, CHD1, TMEM126B, LGALS13, ATCAY, GBA2, TICRR, LIMD1, MTCH1, ANKRD30A, MAGI2, THAP6, SIDT1, CCDC178, PAPSS1, TRIM4, YY1, AGAP2, IGSF10, EVI5L, IQGAP1, WDR75, CRNN, TSEN2, NF2, DNAJC10, HMGXB3, BLOC1S4, MARK4, CLCN1, DLC1, CST2, AMTN, QTGAL, EIF2B3
Column: mmc1.docx-5-Table_S4_WES_analysis_of_the_CRISPR-generated_lines; mmc1.docx-5-Table_S4_WES_analysis_of_the_CRISPR-generated_lines_1

Paper: PMC12311431
